Paper: PMC12613600
Source: Rummagene, which extracts columns of genes from supplementary tables. Genes are given as human symbols even where the study used another organism, and not in the table's order.

Column: 12906_2025_Article_5146.nxml-Table_1-Gene
Genes (34): ALB, AR, CASP3, EGFR, ESR1, GRB2, HDAC1, HDAC2, HIF1A, HPGDS, HRAS, IGF1, IGF1R, JAK2, KDR, LCK, MAP2K1, MAPK1, MAPK14, MAPK8, MDM2, MMP9, NFKB1, NR3C1, PIK3CD, PIK3R1, PPARG, PRKACA, PTPN11, RXRA, SRC, STAT1, STAT3, TLR4

Column: 12906_2025_Article_5146.nxml-Table_1-Gene_1
Genes (32): ABL1, BTK, CCNA2, CDK2, CSK, ERBB4, ESR2, EZH2, F2, FGFR2, GSK3B, ITK, KAT2B, KIT, MAPK12, MET, MMP2, NOS2, NOS3, PARP1, PGR, PPARA, PRKCB, PRKCQ, PTPN1, RARA, RARB, RARG, RXRB, SYK, THRB, ZAP70
